Source: Rummagene, which extracts columns of genes from supplementary tables. Genes are given as human symbols even where the study used another organism, and not in the table's order.

Genes (5): EGLN2, NR2F2, ATXN7, GUCY2F, AFF3
Column: v1.xml-Table_1-Other_Malformations

Genes (9): TMEM45B, ADAM7, PLOD3, AK3, MACF1, MRTFB, XIRP2, FILIP1, TDRD9
Column: v1.xml-Table_1-GeneName

Paper: PMC5903934
